Paper: PMC5754058
Source: Rummagene, which extracts columns of genes from supplementary tables. Genes are given as human symbols even where the study used another organism, and not in the table's order.

Column: pone.0190446.s011.xlsx-Kenana_EUR_Rsb-Gene_ID
Caption: found in the candidate regions identified in Butana and Kenana cattle, respectively “S5 and **S6**  Genes identified within the Kenana candidate regions.(XLSX)  Click here for additional data file
Genes (55): ABLIM3 ABTB3 AFAP1L1 ANKRD52 ARHGEF37 BLOC1S1 CD63 CDK2 COQ10A CRY1 CS CSNK1A1 DGKA DNAJC14 ERBB3 ESYT1 FAU GDF11 GRIP1 GRPEL2 HELB HMGA2 IKZF4 IL17B IRAK1 ITGA7 LATS2 LLPH MICU2 MMP19 MRPL57 MYL6 MYL6B NABP2 OR10P1 OR2AP1 ORMDL2 PA2G4 PCYOX1L PMEL PYM1 RAB5B RDH5 RNF41 RPS26 SAP18 SARNP SKA3 SLC39A5 SMARCC2 SUOX TMBIM4 TMT1B ZC3H10 ZDHHC20

Column: pone.0190446.s011.xlsx-Kenana_EASZ_Rsb-Gene_ID
Caption: found in the candidate regions identified in Butana and Kenana cattle, respectively “S5 and **S6**  Genes identified within the Kenana candidate regions.(XLSX)  Click here for additional data file
Genes (70): AFM AFP ALB ANKRD17 ANXA13 ARL11 C3orf49 CA2 CA3 CAB39L CCNB1IP1 CDADC1 CDKAL1 CKAP4 CLOCK COX18 CRACR2A CWH43 DCUN1D4 DRC9 EBPL EIF1B ENTPD3 FNDC3A FRYL FYTTD1 HMGA2 KCNIP4 KLHL38 KPNA3 LRCH3 LRRC66 LYPD8 ME3 MLNR MUC20 MUC4 MYRIP NMU OCIAD1 OCIAD2 OR11H4 OR11H6 OR11H7 PARP11 PARP2 PDCL2 PHF11 POLR3B RCBTB1 RFX4 RPL14 RPS29 RUBCN SEC24D SETDB2 SGCB SH3BP5L SPATA18 SRD5A3 TCP11L2 TEP1 TFRC TMCO4 TMEM165 TNK2 TTC5 USP46 ZNF619 ZNF672

Column: pone.0190446.s011.xlsx-Kenana_SHK_Rsb-Gene_ID
Caption: found in the candidate regions identified in Butana and Kenana cattle, respectively “S5 and **S6**  Genes identified within the Kenana candidate regions.(XLSX)  Click here for additional data file
Genes (35): ADH4 ADH5 CALN1 CCNB1IP1 CWH43 DCUN1D4 DRC9 EIF4E FYTTD1 GALNT17 HTR6 LMLN LNPK LRCH3 LRRC66 METAP1 MUC20 MUC4 OCIAD1 OCIAD2 OR11H4 OR11H6 OR11H7 PARP2 RPL35A RPS29 RUBCN SGCB SHB SPATA18 SYTL2 TEP1 TMCO4 TNK2 TTC5

Column: pone.0190446.s011.xlsx-Kenana_NDM_Rsb-Gene_ID
Caption: found in the candidate regions identified in Butana and Kenana cattle, respectively “S5 and **S6**  Genes identified within the Kenana candidate regions.(XLSX)  Click here for additional data file
Genes (29): ABLIM3 AHRR APCDD1 BRD9 CEP72 CLPTM1L ERC2 EXOC3 KCNS1 MATN4 MOV10L1 NAPG NKD2 PANX2 PI3 PIEZO2 SLC12A7 SLC6A18 SLC6A19 SLC6A3 SLC9A3 STK4 TERT TMEM229B TPPP TRABD TRIP13 VAPA WFDC5

Column: pone.0190446.s011.xlsx-Kenana_NEL_Rsb-Gene_ID
Caption: found in the candidate regions identified in Butana and Kenana cattle, respectively “S5 and **S6**  Genes identified within the Kenana candidate regions.(XLSX)  Click here for additional data file
Genes (5): DOCK8 GFPT2 MUC20 MUC4 RUBCN

Column: pone.0190446.s010.xlsx-Butana_iHS-Gene_ID
Caption: genes are found in the candidate regions identified in Butana and Kenana cattle, respectively “**S5**  Genes identified within the Butana candidate regions.(XLSX)  Click here for additional data file
Genes (33): ABTB3 ARID3B CCDC33 CDHR3 CLK3 CPLX3 CSK CYP11A1 CYP1A1 CYP1A2 DNAJB9 DOCK4 ELMO1 GPR141 GZMB IMMP2L ISLR ISLR2 LMAN1L LOXL1 MPI NAMPT PIK3CG PML SCAMP2 SEMA7A STOML1 STRA6 STXBP6 SYPL1 TBC1D30 THAP5 ULK3

Column: pone.0190446.s010.xlsx-Butana_EUR_Rsb-Gene_ID
Caption: genes are found in the candidate regions identified in Butana and Kenana cattle, respectively “**S5**  Genes identified within the Butana candidate regions.(XLSX)  Click here for additional data file
Genes (63): ABTB3 ACO2 ANKRD52 BLOC1S1 CD63 CDK2 COQ10A CRY1 CS CSDC2 DESI1 DGKA DNAJC14 ERBB3 ESYT1 FAU GDF11 GRIP1 HELB HMGA2 HSF5 IKZF4 IRAK1 ITGA7 LLPH LRRC7 MMP19 MTERF2 MTMR4 MYL6 MYL6B NABP2 OR10P1 OR2AP1 ORMDL2 PA2G4 PHF5A PMEL PMM1 POLR3H PTPRN2 PYM1 RAB5B RANGAP1 RDH5 RNF41 RNF43 RPS26 SARNP SEPTIN4 SLC39A5 SMARCC2 SUOX SUPT4H1 TEF TEX14 TMBIM4 TMEM263 TMT1B TOB2 XRCC6 ZC3H10 ZC3H7B

Column: pone.0190446.s010.xlsx-Butana_EASZ_Rsb-Gene_ID
Caption: genes are found in the candidate regions identified in Butana and Kenana cattle, respectively “**S5**  Genes identified within the Butana candidate regions.(XLSX)  Click here for additional data file
Genes (124): ANAPC1 ANXA13 AP1G1 ARHGEF40 ATXN1L BLOC1S1 CAMK1D CAMK2N1 CAPN3 CARMIL1 CD40 CD63 CDA CDH22 CDK2 CELSR1 CERK CHCHD3 CHD8 CKAP4 CTSA DDOST DGKA DNAJC14 ECE1 EGFLAM EIF4G3 ENDOD1 ERBB3 ESYT1 FAM43B FBLN7 FOXB1 FRYL GANC GDF11 GDNF GRAMD4 HMGA2 HNRNPC HP1BP3 HS6ST1 HTR6 IKZF4 IST1 ITGA7 KIF17 KLHL38 MERTK METTL3 MLIP MMP19 MMP9 MUL1 NCOA5 NEURL2 OR10G3 OR4E2 OR5AU1 ORMDL2 OTUD3 PA2G4 PCIF1 PDSS2 PINK1 PKD1L3 PLA2G2A PLA2G2C PLA2G2E PLA2G2F PLA2G4D PLA2G4F PLA2G5 PLTP PMEL POLR3B PPCDC PYM1 RAB2B RAB5B RDH5 RFX4 RGS22 RIC8B RNF186 RPGRIP1 RPS26 SALL2 SARNP SCGN SCN3A SH2D5 SLAIN2 SLC10A4 SLC12A5 SLC25A21 SLC38A11 SOBP SPATA25 SRD5A3 STXBP6 SUOX SUPT16H TBC1D22A TBX5 TCP11L2 TINAG TMCO4 TMEM253 TMEM87A TMEM87B TMT1B TOX4 UBXN10 VPS39 VWA5B1 XIRP2 ZAR1 ZC3H10 ZNF219 ZNF335 ZNF821 ZSWIM1 ZSWIM3

Column: pone.0190446.s010.xlsx-Butana_SHK_Rsb-Gene_ID
Caption: genes are found in the candidate regions identified in Butana and Kenana cattle, respectively “**S5**  Genes identified within the Butana candidate regions.(XLSX)  Click here for additional data file
Genes (66): ABTB3 ADGRL3 ADPRHL1 ALOX12 ALOX15 ARRB2 ASGR2 ATP4B BACC1 BCL6B CCNB1IP1 CDC16 CHAMP1 CHD8 CLEC10A CUL4A DCUN1D2 EXOC4 F10 F7 FOXB1 GAS6 GDNF GRK1 GRTP1 HTR6 LAMP1 LNPK MCF2L METTL3 OR10G3 OR11H4 OR11H6 OR11H7 OR4E2 OTUD3 PARP2 PCID2 PELP1 PLA2G2A PLA2G2E PLA2G2F PLA2G5 PROZ RAB2B RASA3 RNASEK RNF186 RNF43 RPGRIP1 RPS29 SALL2 SLC16A11 SLC16A13 SLC9D1 SRD5A3 SUPT16H SUPT4H1 TEP1 TFDP1 TMCO4 TMEM255B TOX4 TTC5 UPF3A ZFAND4

Column: pone.0190446.s010.xlsx-Butana_NDM_Rsb-Gene_ID
Caption: genes are found in the candidate regions identified in Butana and Kenana cattle, respectively “**S5**  Genes identified within the Butana candidate regions.(XLSX)  Click here for additional data file
Genes (18): DDOST EIF4G3 FAU GRIP1 HELB HMGA2 HP1BP3 IRAK3 KIF17 LLPH MAGI1 MOV10L1 PANX2 PINK1 SH2D5 TBC1D30 TMBIM4 TRABD

Column: pone.0190446.s010.xlsx-Butana_NEL_Rsb-Gene_ID
Caption: genes are found in the candidate regions identified in Butana and Kenana cattle, respectively “**S5**  Genes identified within the Butana candidate regions.(XLSX)  Click here for additional data file
Genes (7): ARID3B CCDC33 CLK3 CYP11A1 CYP1A1 SEMA7A XIRP2

Column: pone.0190446.s014.xlsx-Kenana_EUR-Associated_Gene_Name
Caption: the candidate regions (see materials and methods section), 71 and 51 genes “S8 and **S9**  Candidate genes identified within the Kenana candidate regions.(XLSX)  Click here for additional data file
Genes (5): ABLIM3 ABTB3 GRIP1 HELB LATS2

Column: pone.0190446.s014.xlsx-Kenana_EASZ-Associated_Gene_Name
Caption: the candidate regions (see materials and methods section), 71 and 51 genes “S8 and **S9**  Candidate genes identified within the Kenana candidate regions.(XLSX)  Click here for additional data file
Genes (18): AFM AFP ANXA13 C3orf49 CA3 CAB39L HMGA2 KCNIP4 KLHL38 ME3 MYRIP POLR3B SEC24D SRD5A3 TCP11L2 TMCO4 ZNF672 ZNF692

Column: pone.0190446.s014.xlsx-Kenana_SHK-Associated_Gene_Name
Caption: the candidate regions (see materials and methods section), 71 and 51 genes “S8 and **S9**  Candidate genes identified within the Kenana candidate regions.(XLSX)  Click here for additional data file
Genes (5): GALNT17 HTR6 SPATA18 SYTL2 TMCO4

Column: pone.0190446.s014.xlsx-Kenana_NDM-Associated_Gene_Name
Caption: the candidate regions (see materials and methods section), 71 and 51 genes “S8 and **S9**  Candidate genes identified within the Kenana candidate regions.(XLSX)  Click here for additional data file
Genes (11): ABLIM3 ERC2 MATN4 MOV10L1 PANX2 PIEZO2 RBPJL SLC6A3 SLPI TMEM229B TRABD

Column: pone.0190446.s013.xlsx-Butana_EUR-Associated_Gene_Name
Caption: SNPs in the candidate regions (see materials and methods section), 71 and 51 genes “**S8**  Candidate genes identified within the Butana candidate regions.(XLSX)  Click here for additional data file
Genes (7): ABTB3 DESI1 HMGA2 HSF5 PTPRN2 RNF43 XRCC6

Column: pone.0190446.s013.xlsx-Butana_EASZ-Associated_Gene_Name
Caption: SNPs in the candidate regions (see materials and methods section), 71 and 51 genes “**S8**  Candidate genes identified within the Butana candidate regions.(XLSX)  Click here for additional data file
Genes (30): CAMK1D CARMIL1 CD40 CDH22 CDK2 CHCHD3 DDOST DGKA ENDOD1 HMGA2 HS6ST1 KIF17 KLHL38 MLIP PDSS2 PINK1 PKD1L3 PLA2G4F PMEL POLR3B PYM1 RGS22 RPGRIP1 SCGN SCN3A SLC25A21 SRD5A3 TBX5 TCP11L2 VPS39

Column: pone.0190446.s013.xlsx-Butana_SHK-Associated_Gene_Name
Caption: SNPs in the candidate regions (see materials and methods section), 71 and 51 genes “**S8**  Candidate genes identified within the Butana candidate regions.(XLSX)  Click here for additional data file
Genes (11): ABTB3 ADGRL3 ASGR2 EXOC4 HTR6 RASA3 RNF43 RPGRIP1 SRD5A3 TMCO4 ZFAND4

Column: pone.0190446.s013.xlsx-Butana_NDM-Associated_Gene_Name
Caption: SNPs in the candidate regions (see materials and methods section), 71 and 51 genes “**S8**  Candidate genes identified within the Butana candidate regions.(XLSX)  Click here for additional data file
Genes (8): DDOST HMGA2 KIF17 MAGI1 MOV10L1 PANX2 TBC1D30 TRABD
